Gene lists read by software from the paper's tables and supplementary files (Rummagene). Names were converted to human gene symbols, whatever the organism studied; row order is not kept.

Genes (6): C2 C3 C4A C5 C6 RLN2
Column: e-71-00o45.pdf-1-Unnamed_0

Paper: PMC4331850
